Source: Rummagene, which extracts columns of genes from supplementary tables. Genes are given as human symbols even where the study used another organism, and not in the table's order.

Genes (82): ATF2, BHLHE40, CEBPB, CREB1, CTBP2, CTCF, E2F1, E2F4, EBF1, EGR1, ELF1, ELK1, ELK4, EP300, ESR1, ESRRA, ETS1, FOS, FOSL1, FOSL2, FOXA2, GABPA, GATA1, GATA2, GATA3, HNF4A, HSF1, IKZF1, IRF1, JUN, JUNB, JUND, MAX, MAZ, MEF2A, MEF2C, MTA3, MXI1, MYBL2, MYC, NANOG, NFATC1, NFE2, NFYA, NFYB, NR2F2, NR3C1, NRF1, PAX5, POU2F2, POU5F1, PRDM1, RELA, REST, RFX5, RUNX3, RXRA, SIX5, SMARCC2, SP1, SPI1, SREBF1, SREBF2, SRF, STAT1, STAT2, STAT3, STAT5A, TAL1, TBP, TCF12, TCF3, TCF7L2, TEAD4, TFAP2A, TFAP2C, UBTF, USF1, YY1, ZEB1, ZNF143, ZNF384
Column: supp_gr.255679.119_Supplemental_Table_S5.xlsx-Human-Transcription_Factor
Caption: Supplemental Material

Genes (6): CTCF, FOXO1, HOXA9, JUN, KLF4, MYC
Column: supp_gr.255679.119_Supplemental_Table_S5.xlsx-Chicken-Transcription_Factor
Caption: Supplemental Material

Genes (96): AR, ATF2, ATF4, ATF6, BACH2, BPTF, CREB1, CRX, CTCF, DBP, EBF1, EHF, EOMES, EP300, ESR1, ESRRA, FEV, FOSL2, FOXA2, FOXD3, FOXN1, FOXP3, GATA6, GFI1, GFI1B, GTF2I, HES1, HIC1, HIF1A, HLF, HMX1, HNF1A, IKZF1, IKZF2, JUN, KLF12, KLF4, LMO2, MAFB, MAZ, MECOM, MTF1, MYB, MYBL2, MYOD1, MZF1, NFE2, NFE2L1, NFE2L2, NFIX, NKX3-2, NR1H4, NR3C1, NR4A2, NR6A1, NRF1, PATZ1, PAX2, PAX4, PAX5, PBX1, POU5F1, PPARG, PRDM1, RBPJ, REST, RORA, RREB1, SOX17, SOX2, SP1, SPI1, SPIB, SPZ1, SRF, TBP, TBXT, TEAD1, TFAP2B, TFAP4, TFCP2, TFDP1, TFEB, TGIF1, TLX2, TP53, XBP1, YY1, ZBTB14, ZBTB18, ZBTB6, ZEB1, ZNF143, ZNF148, ZNF384, ZNF423
Column: supp_gr.255679.119_Supplemental_Table_S6.xlsx-TableS6a-Motif_activity_correlations_human; supp_gr.255679.119_Supplemental_Table_S6.xlsx-TableS6b-Motif_activity_correlations_mouse
Caption: Supplemental Material

Genes (92): AR, ATF4, ATF6, BACH2, BPTF, CREB1, CRX, CTCF, DBP, EBF1, EHF, EOMES, EP300, ESR1, ESRRA, FEV, FOSL2, FOXA2, FOXD3, FOXN1, FOXP3, GATA6, GFI1, GFI1B, GTF2I, HES1, HIC1, HIF1A, HLF, HMX1, HNF1A, IKZF1, IKZF2, JUN, KLF12, KLF4, LMO2, MAFB, MAZ, MECOM, MTF1, MYB, MYBL2, MYOD1, MZF1, NFE2, NFE2L1, NFE2L2, NFIX, NKX3-2, NR1H4, NR3C1, NR4A2, NR6A1, NRF1, PATZ1, PAX2, PAX4, PAX5, PBX1, POU5F1, PPARG, PRDM1, RBPJ, REST, RREB1, SOX17, SOX2, SP1, SPI1, SPIB, SPZ1, SRF, TBP, TBXT, TEAD1, TFAP2B, TFAP4, TFCP2, TFDP1, TGIF1, TLX2, TP53, YY1, ZBTB14, ZBTB18, ZBTB6, ZEB1, ZNF143, ZNF148, ZNF384, ZNF423
Column: supp_gr.255679.119_Supplemental_Table_S6.xlsx-TableS6c-Motif_activity_correlations_rat
Caption: Supplemental Material

Genes (91): AR, ATF4, ATF6, BACH2, BPTF, CREB1, CRX, CTCF, DBP, EBF1, EHF, EOMES, EP300, ESR1, ESRRA, FEV, FOSL2, FOXA2, FOXD3, FOXN1, FOXP3, GATA6, GFI1, GTF2I, HES1, HIC1, HIF1A, HLF, HMX1, HNF1A, IKZF1, IKZF2, JUN, KLF12, KLF4, LMO2, MAFB, MAZ, MECOM, MTF1, MYB, MYBL2, MYOD1, MZF1, NFE2, NFE2L1, NFE2L2, NFIX, NKX3-2, NR1H4, NR3C1, NR4A2, NR6A1, NRF1, PATZ1, PAX2, PAX4, PAX5, PBX1, POU5F1, PPARG, RBPJ, REST, RREB1, SOX17, SOX2, SOX5, SP1, SPI1, SPIB, SPZ1, SRF, TBP, TEAD1, TFAP2B, TFAP4, TFCP2, TFDP1, TGIF1, TLX2, TP53, XBP1, YY1, ZBTB14, ZBTB18, ZBTB6, ZEB1, ZNF143, ZNF148, ZNF384, ZNF423
Column: supp_gr.255679.119_Supplemental_Table_S6.xlsx-TableS6d-Motif_activity_correlations_dog
Caption: Supplemental Material

Genes (60): ATF4, BPTF, CREB1, CTCF, EBF1, EHF, EP300, ESR1, FEV, FOXN1, GFI1, GTF2I, HES1, HIC1, HIF1A, HMX1, IKZF1, IKZF2, JUN, KLF12, KLF4, LMO2, MAFB, MAZ, MTF1, MYB, MYOD1, MZF1, NFE2L1, NFE2L2, NFIX, NRF1, PATZ1, PAX4, PAX5, POU5F1, RBPJ, RREB1, SOX17, SP1, SPI1, SPIB, SPZ1, TBP, TEAD1, TFAP2B, TFAP4, TFCP2, TFDP1, TGIF1, TP53, YY1, ZBTB14, ZBTB18, ZBTB6, ZEB1, ZNF143, ZNF148, ZNF384, ZNF423
Column: supp_gr.255679.119_Supplemental_Table_S6.xlsx-TableS6e-Motif_activity_correlations_chicken
Caption: Supplemental Material

Paper: PMC7397866
